Paper: PMC7463357 (part 1 of 2)
Gene lists read by software from the paper's tables and supplementary files (Rummagene). Names were converted to human gene symbols, whatever the organism studied; row order is not kept.

Column: MOL2-14-2203-s011.xlsx-goterm_gene-Unnamed_0
Caption: collected ten cancer hallmarks and their associated genes based on 31 GO terms (Fig. **S2**)  Appendix S2. Cancer hallmarks and their associated genes based on 31 GO terms  Click here for additional data file
Genes (1303): AAAS ABCB1 ABL1 ABRAXAS1 ABRAXAS2 ACTR1A ACTR2 ACTR3 ACTR8 ACVR1 ACVR1B ADCY3 AHCTF1 AHR AJUBA AK1 AKAP8 AKAP8L AKAP9 ALKBH4 ALMS1 ANAPC1 ANAPC10 ANAPC11 ANAPC13 ANAPC15 ANAPC16 ANAPC2 ANAPC4 ANAPC5 ANAPC7 ANK3 ANKLE2 ANLN ANXA11 APBB1 APBB2 APC APEX2 APPL1 APPL2 ARAP1 ARF6 ARHGEF10 ARHGEF11 ARHGEF2 ARID3A ARL2 ARL3 ARL8A ARL8B ARPP19 ASPM ASZ1 ATF2 ATM ATR ATRIP AUNIP AURKA AURKB AURKC AVPI1 AZI2 B9D2 BABAM1 BABAM2 BACH1 BAG6 BANF1 BANP BARD1 BAX BBS4 BCAT1 BCCIP BCL2L1 BCL2L11 BECN1 BEX2 BIN3 BIRC2 BIRC3 BIRC5 BIRC6 BIRC7 BLCAP BLM BOD1 BOD1L2 BOLL BORA BRCA1 BRCA2 BRCC3 BRD4 BRD7 BRDT BRINP2 BRINP3 BRIP1 BRSK1 BRSK2 BTG2 BTG4 BTRC BUB1 BUB1B BUB3 C2CD3 CAB39 CAB39L CABLES1 CABLES2 CACUL1 CALM1 CALM2 CALM3 CALR CAMK1 CAMK2A CAMK2D CAMK2G CAPN3 CARM1 CASP2 CASP8AP2 CATSPERZ CCAR1 CCAR2 CCDC124 CCNA1 CCNA2 CCNB1 CCNB1IP1 CCNB2 CCNB3 CCND1 CCND2 CCND3 CCNDBP1 CCNE1 CCNE2 CCNF CCNG1 CCNG2 CCNH CCNK CCNO CCNT1 CCNT2 CCNY CCP110 CCPG1 CCSAP CD2AP CDC123 CDC14A CDC14B CDC16 CDC20 CDC23 CDC25A CDC25B CDC25C CDC26 CDC27 CDC34 CDC45 CDC5L CDC6 CDC7 CDC73 CDCA2 CDCA3 CDCA5 CDCA8 CDH13 CDK1 CDK11A CDK11B CDK14 CDK2 CDK20 CDK2AP1 CDK3 CDK4 CDK5 CDK5RAP2 CDK5RAP3 CDK6 CDK7 CDKN1A CDKN1B CDKN1C CDKN2A CDKN2B CDKN2C CDKN2D CDKN3 CDT1 CECR2 CENPA CENPC CENPE CENPF CENPH CENPI CENPK CENPL CENPM CENPN CENPO CENPP CENPQ CENPS CENPT CENPU CENPV CENPW CEP120 CEP126 CEP131 CEP135 CEP152 CEP164 CEP192 CEP250 CEP290 CEP41 CEP43 CEP55 CEP57 CEP57L1 CEP63 CEP70 CEP72 CEP76 CEP78 CETN1 CETN2 CETN3 CGREF1 CGRRF1 CHAF1A CHAF1B CHAMP1 CHD3 CHD4 CHEK1 CHEK2 CHFR CHMP1A CHMP1B CHMP2A CHMP2B CHMP3 CHMP4A CHMP4B CHMP4C CHMP5 CHMP6 CHMP7 CHTF18 CHTF8 CIB1 CINP CIT CKAP2 CKAP5 CKS1B CKS2 CLASP1 CLASP2 CLIP1 CLOCK CLSPN CLTC CLTCL1 CNEP1R1 CNOT1 CNOT10 CNOT11 CNOT12 CNOT2 CNOT3 CNOT4 CNOT6 CNOT6L CNOT7 CNOT8 CNOT9 CNTD1 CNTRL CNTROB CPAP CRADD CREBL2 CRLF3 CROCC CSNK1A1 CSNK1D CSNK1E CSNK2A1 CSNK2A2 CTCFL CTDNEP1 CTDP1 CTNNB1 CUL1 CUL2 CUL3 CUL4A CUL4B CUL5 CUL7 CUZD1 CXCL8 CYLD CYP26B1 CYP27B1 DAB2IP DAPK3 DAZL DBF4 DBF4B DCLRE1A DCLRE1B DCTN1 DCTN2 DCTN3 DDIAS DDIT3 DDX11 DDX4 DEUP1 DGKZ DHCR24 DHFR DIAPH2 DIS3L2 DIXDC1 DLG1 DLGAP5 DMC1 DMRTC2 DMTF1 DNA2 DNM2 DNMT3A DPEP3 DSCC1 DSN1 DST DTL DTYMK DUSP1 DYNC1H1 DYNC1I2 DYNC1LI1 DYNLL1 DYNLT1 DYNLT3 E2F1 E2F2 E2F3 E2F4 E2F6 E2F7 E2F8 E4F1 ECRG4 ECT2 EGFL6 EID1 EIF2AK4 EIF4E EIF4EBP1 EIF4G2 EMD EML1 EML4 ENSA ENTR1 EP300 EPB41 EPS8 ERBIN ERCC4 ERCC6L EREG ERF ERH ERN1 ESCO1 ESCO2 ESPL1 EVI5 EXD1 EXO1 EYA1 EZH2 EZR FAM32A FANCA FANCD2 FANCG FANCI FANCM FAP FASTKD4 FBXL15 FBXL7 FBXO31 FBXO43 FBXO5 FBXO6 FBXW11 FBXW5 FBXW7 FER FGF10 FIGN FKBP6 FLNA FMN2 FOXM1 FOXN3 FOXO4 FSD1 FYRD1 FZR1 GADD45A GADD45GIP1 GAK GAS1 GAS2 GAS2L1 GAS2L2 GAS2L3 GAS6 GAS7 GEM GFI1 GIGYF2 GINS1 GINS2 GML GMNC GMNN GNAI1 GNAI2 GNAI3 GOLGA2 GORASP1 GPER1 GPR132 GPS1 GPS2 GPSM2 GSK3B GSPT1 GSPT2 GTPBP8 GTSE1 H1-8 H2AX HACE1 HASPIN HAUS1 HAUS2 HAUS3 HAUS4 HAUS5 HAUS6 HAUS7 HAUS8 HBP1 HCFC1 HDAC3 HDAC8 HELLS HEPACAM HEPACAM2 HFM1 HGF HINFP HJURP HMCN1 HMG20B HMGA2 HMMR HNRNPU HORMAD1 HORMAD2 HRAS HSF1 HSP90AA1 HSPA2 HTT HUS1 HUS1B ID2 ID4 IFNG IFNW1 IKZF1 IL12A IL12B ILK INCENP ING1 ING2 ING4 INHA INHBA INO80 INSM1 INTS13 INTS3 INTS7 IQGAP3 IRF1 IRF6 IST1 ITGB1 ITGB3BP JAG2 JMY JTB KASH5 KAT2B KATNA1 KATNAL1 KATNB1 KCTD11 KDM8 KHDRBS1 KIAA0753 KIF11 KIF13A KIF14 KIF15 KIF18A KIF18B KIF20A KIF20B KIF22 KIF23 KIF25 KIF2A KIF2B KIF2C KIF3B KIF4A KIF4B KIFC1 KIZ KLF11 KLHDC3 KLHL13 KLHL21 KLHL22 KLHL42 KLHL9 KLK10 KLLN KMT2E KMT5A KNL1 KNSTRN KNTC1 KPNB1 KRT18 LAMTOR1 LAMTOR2 LAMTOR3 LAMTOR4 LAMTOR5 LATS1 LATS2 LFNG LIG1 LIG3 LIG4 LIN37 LIN52 LIN54 LIN9 LLGL1 LLGL2 LMLN LMNA LPIN1 LRRCC1 LZTS1 LZTS2 M1AP MACF1 MAD1L1 MAD2L1 MAD2L1BP MAD2L2 MAEA MAEL MAGI2 MAJIN MAP10 MAP2K1 MAP2K6 MAP3K20 MAP3K8 MAP4 MAP9 MAPK1 MAPK12 MAPK13 MAPK14 MAPK3 MAPK4 MAPK6 MAPK7 MAPKAPK2 MAPRE1 MAPRE2 MAPRE3 MARF1 MARK4 MARVELD1 MASTL MAU2 MCIDAS MCM10 MCM2 MCM3 MCM4 MCM5 MCM6 MCM7 MCM8 MCMBP MCPH1 MCTS1 MDC1 MDM2 MDM4 MEI1 MEIOB MELK MEN1 MFN2 MICAL3 MIS12 MIS18A MIS18BP1 MISP MITD1 MKI67 MLF1 MLH1 MLH3 MLST8 MNAT1 MND1 MNS1 MOS MOV10L1 MPLKIP MRE11 MRPL41 MSH2 MSH3 MSH4 MSH5 MSH6 MTBP MTOR MUC1 MYBL2 MYC MYH10 MYH9 MYOG NAA50 NABP1 NABP2 NAE1 NASP NBN NCAPD2 NCAPD3 NCAPG NCAPG2 NCAPH NCOR1 NDC1 NDC80 NDE1 NDEL1 NEDD1 NEDD9 NEK1 NEK11 NEK2 NEK3 NEK4 NEK6 NEK7 NEK9 NES NINL NIPBL NKX3-1 NLRC4 NOLC1 NOTCH2 NOX5 NPAT NPM1 NR2C2 NR3C1 NSL1 NSMCE2 NSUN2 NTMT1 NUDC NUF2 NUMA1 NUP107 NUP133 NUP153 NUP155 NUP160 NUP188 NUP205 NUP210 NUP214 NUP35 NUP37 NUP42 NUP43 NUP50 NUP54 NUP58 NUP62 NUP85 NUP88 NUP93 NUP98 NUSAP1 ODF2 OFD1 OIP5 OPTN ORC1 ORC2 ORC3 ORC4 ORC5 ORC6 OSGIN2 OVOL1 P3H4 PA2G4 PAFAH1B1 PAK1 PAK2 PAK3 PAK4 PAK5 PAK6 PARD3 PARD3B PARD6A PARD6B PARD6G PAX6 PBK PBRM1 PCBP4 PCM1 PCNA PCNP PCNT PDCD2L PDCD6IP PDS5A PDS5B PEA15 PELO PFDN1 PHB2 PHF13 PHF8 PHGDH PHLDA1 PIBF1 PIDD1 PIK3C3 PIM1 PIM2 PIM3 PIMREG PIN1 PINX1 PIWIL1 PIWIL2 PIWIL3 PIWIL4 PKD1 PKD2 PKMYT1 PKN2 PLAGL1 PLCB1 PLD6 PLK1 PLK2 PLK3 PLK4 PLK5 PMF1 PML PNPT1 POC5 POGZ POLA1 POLA2 POLE POLE2 POM121 POM121C PPAT PPM1A PPM1D PPM1G PPP1CA PPP1CB PPP1CC PPP1R12A PPP1R12B PPP1R15A PPP1R1C PPP1R9B PPP2CA PPP2R1A PPP2R2A PPP2R2D PPP2R3B PPP2R5C PPP3CA PPP5C PPP6C PRC1 PRCC PRDM5 PRDM9 PRIM1 PRIM2 PRKAA1 PRKAA2 PRKAB1 PRKAB2 PRKACA PRKAG1 PRKAG2 PRKAG3 PRKAR1A PRKAR2B PRKCA PRKCB PRKCD PRKCE PRKDC PRMT1 PRNP PRPF19 PRPF40A PRR5 PSMA1 PSMA2 PSMA3 PSMA4 PSMA5 PSMA6 PSMA7 PSMB1 PSMB10 PSMB2 PSMB3 PSMB4 PSMB5 PSMB6 PSMB7 PSMB8 PSMB9 PSMC1 PSMC2 PSMC3 PSMC3IP PSMC4 PSMC5 PSMC6 PSMD1 PSMD10 PSMD11 PSMD12 PSMD13 PSMD14 PSMD2 PSMD3 PSMD4 PSMD5 PSMD6 PSMD7 PSMD8 PSMD9 PSME1 PSME2 PSME3 PSMF1 PSMG2 PSRC1 PTEN PTP4A1 PTPA PTPN11 PTPN6 PTPRC PTTG1 PTTG2 PYHIN1 RAB11A RAB11FIP3 RAB11FIP4 RAB1A RAB35 RAB6C RAB8A RABGAP1 RACGAP1 RACK1 RAD1 RAD17 RAD21 RAD21L1 RAD50 RAD51 RAD51B RAD51C RAD51D RAD54B RAD54L RAD9A RAD9B RAE1 RALA RALB RAN RANBP1 RANBP2 RANGAP1 RASA1 RASSF1 RASSF2 RASSF4 RB1 RB1CC1 RBBP4 RBBP8 RBL1 RBL2 RBM38 RBM7 RCBTB1 RCC1 RCC2 REC114 REC8 RECQL5 REEP3 REEP4 RFWD3 RGCC RGS14 RGS2 RHEB RHNO1 RHOA RHOB RHOC RHOU RIDA RIF1 RINT1 RNF2 RNF212 RNF8 ROCK2 ROPN1B RPA1 RPA2 RPA3 RPA4 RPRM RPS27 RPS27A RPS27L RPS3 RPS6 RPS6KA1 RPS6KA3 RPS6KB1 RPTOR RRAGA RRAGB RRAGC RRAGD RRM1 RRM2 RRS1 RSPH1 RTEL1 RUVBL1 SAC3D1 SACK1D SART1 SASS6 SBDS SCIMP SDCCAG8 SEC13 SEH1L SENP5 SEPTIN12 SEPTIN3 SEPTIN4 SEPTIN6 SESN1 SETDB2 SETMAR SFI1 SFN SGO1 SGO2 SGSM3 SIAH1 SIAH2 SIK1 SIRT2 SIRT7 SKA1 SKA2 SKA3 SKIL SKP1 SKP2 SLBP SLC26A8 SLC2A8 SLC39A5 SMAD3 SMARCA4 SMARCAD1 SMARCB1 SMC1A SMC1B SMC2 SMC3 SMC4 SMC5 SMPD3 SNX18 SNX33 SNX9 SON SOX11 SOX2 SOX4 SPAG5 SPAST SPATA22 SPC24 SPC25 SPDL1 SPDYA SPDYC SPECC1L SPICE1 SPIN1 SPIN2A SPIN2B SPIRE1 SPIRE2 SPO11 SPOUT1 SPRY1 SPRY2 SPTBN1 SRC SSNA1 STAG1 STAG2 STAG3 STAMBP STARD9 STEAP3 STIL STK10 STK11 STK24 STK26 STMN1 STOX1 STRA8 STRADA STRADB SUGT1 SUN1 SUN2 SUPT5H SUV39H1 SUV39H2 SYCE1 SYCE1L SYCE2 SYCE3 SYCP1 SYCP2 SYCP3 SYF2 SYNE4 TACC1 TADA3 TAF1 TAF1L TAF2 TAOK1 TAOK2 TAOK3 TCF7L2 TDRD1 TDRD12 TDRD9 TDRKH TENT4A TENT4B TERB1 TERB2 TERF1 TERF2 TET2 TEX11 TEX12 TEX14 TEX15 TEX19 TFDP1 TFDP2 TFDP3 TGFB1 TGFB2 TGFBR1 THAP1 THAP5 THBS1 TICRR TIMELESS TIPIN TIPRL TLK1 TLK2 TMEM250 TMPRSS11A TNKS TOP2A TOP2B TOP3A TOP6BL TP53 TP53BP1 TP53BP2 TP53INP1 TP63 TP73 TPD52L1 TPR TPX2 TRIAP1 TRIM21 TRIM71 TRIOBP TRIP13 TRNP1 TSC1 TSC2 TSG101 TSPYL2 TTC19 TTC28 TTK TTN TTYH1 TUBA1A TUBA4A TUBB TUBB1 TUBB3 TUBB4A TUBB4B TUBE1 TUBG1 TUBGCP2 TUBGCP3 TUBGCP4 TUBGCP5 TUBGCP6 TUSC2 TXLNG TXNIP TXNL4A TXNL4B TYMS UBA3 UBA52 UBB UBC UBE2B UBE2C UBE2D1 UBE2E1 UBE2I UBE2L3 UBE2S UBR2 UHMK1 UHRF1 UHRF2 UIMC1 UPF1 URGCP USH1C USP16 USP17L2 USP2 USP22 USP28 USP3 USP33 USP37 USP39 USP44 USP8 USP9X UTP14C UVRAG VASH1 VCPIP1 VPS4A VPS4B VRK1 WAC WAPL WASHC5 WASL WBP2NL WDR43 WDR6 WDR62 WDR81 WEE1 WEE2 WNT10B WNT9A WTAP XIAP XPC XPO1 XRCC2 XRCC3 YEATS4 YWHAE YWHAG ZBTB49 ZC3HC1 ZFHX3 ZFP42 ZFYVE19 ZFYVE26 ZMYND11 ZNF16 ZNF207 ZNF268 ZNF318 ZNF365 ZNF385A ZNF503 ZNF830 ZNRD2 ZPR1 ZW10 ZWILCH ZWINT

Column: MOL2-14-2203-s011.xlsx-goterm_gene-Unnamed_1
Genes (869): AAMDC AARS1 AATF ABL1 ACAA2 ACKR3 ACTC1 ACVR1 ADA ADAM8 ADAMTS20 ADAR ADCYAP1 ADCYAP1R1 ADNP ADNP2 ADORA1 AGAP2 AGR2 AGR3 AHI1 AIF1 AIPL1 AKT1 AKT2 ALB ALKBH1 ALOX12 AMBRA1 AMIGO2 ANGPT1 ANGPT4 ANGPTL4 ANXA1 ANXA4 ANXA5 APBB2 API5 APIP APOE APOH AQP1 AR ARAF AREL1 ARF4 ARHGAP10 ARHGDIA ARHGEF2 ARL6IP1 ARNT2 ARRB1 ARRB2 ASCL1 ASIC2 ASNS ATAD3A ATF4 ATF5 ATG5 ATOH1 AURKA AURKB AVEN AVP AXL AZU1 BAD BAG1 BAG3 BAG4 BAG5 BAG6 BARD1 BARHL1 BAX BCL10 BCL11B BCL2 BCL2A1 BCL2L1 BCL2L10 BCL2L12 BCL2L2 BCL3 BCL6 BDKRB2 BDNF BECN1 BEX3 BFAR BIRC2 BIRC3 BIRC5 BIRC6 BIRC7 BLK BMP4 BMP5 BMP7 BNIP1 BNIP2 BNIP3 BNIP3L BRAF BRCA1 BTBD10 BTC BTG2 C5AR1 CABIN1 CACNA1A CAMK1D CAPN3 CARD14 CASP3 CASP8 CAST CAT CAV1 CBL CBX4 CCAR2 CCL19 CCL2 CCL21 CCL5 CCN1 CCN2 CCN4 CCN5 CCN6 CCR7 CD27 CD34 CD38 CD40LG CD44 CD59 CD74 CDK1 CDK5 CDKN1A CDKN1B CDKN2D CEACAM5 CEBPB CERKL CFDP1 CFL1 CFLAR CHD8 CHGA CHL1 CHMP2A CHMP4A CHMP4B CHST11 CIAPIN1 CIB1 CIDEA CITED1 CITED2 CLCF1 CLDN7 CLEC5A CLN3 CLN8 CLU CNTF CNTFR COL2A1 COMP CORO1A CPEB4 CREB1 CREB3 CREB3L1 CRH CRIPTO CRLF1 CRYAA CRYAB CSF1R CSF2 CSF3 CSNK2A1 CTH CTNNA1 CTNNB1 CTSB CTSH CTTN CX3CL1 CX3CR1 CXCL12 CXCR3 DAB2 DAD1 DAPK1 DCPS DDAH2 DDB1 DDX3X DFFA DHCR24 DHRS2 DLL1 DLX1 DNAJA1 DNAJA3 DNAJB6 DNAJC3 DNAJC5 DOCK8 DPEP1 DRAXIN DUS2 DUSP1 EDN1 EDNRA EDNRB EEF2K EGFR EGR3 EIF2AK2 ELL3 EN1 EN2 EP300 EPCAM EPO EPOR ERBB3 ERBB4 ERCC5 ESR1 ESR2 EYA1 F2R FABP1 FADD FAIM FAIM2 FAS FASLG FCER1G FCMR FFAR4 FGA FGB FGF10 FGF2 FGF21 FGF4 FGF8 FGFR2 FGG FHL2 FIGNL1 FKBP8 FLNA FLT3LG FLT4 FMN2 FN1 FNIP1 FOXB1 FOXC1 FOXC2 FOXE3 FOXO1 FOXP1 FXN FYN FZD3 GABRA5 GABRB2 GABRB3 GAS6 GATA1 GATA3 GATA6 GCG GCLC GCLM GDF5 GDNF GFRAL GHRL GLI2 GLI3 GLO1 GNRH1 GOLPH3 GPAM GPI GPR37 GPR37L1 GPRASP3 GPX1 GREM1 GRIK2 GRIN1 GRINA GRK5 GSK3B GSTP1 HAND2 HAX1 HCK HCLS1 HDAC1 HDAC2 HDAC3 HDAC7 HERPUD1 HEY2 HGF HIF1A HIGD1A HIGD2A HIPK2 HIPK3 HMGA2 HMGB2 HMGCR HMGN5 HMOX1 HNF1B HNRNPK HPN HRAS HSH2D HSP90AB1 HSP90B1 HSPA1A HSPA1B HSPA5 HSPA9 HSPB1 HSPD1 HSPH1 HTATIP2 HTR2B HTRA2 HTT HYOU1 ICAM1 ID1 IDO1 IER3 IFI6 IFIT3 IGBP1 IGF1 IGF1R IHH IKBKB IKBKG IL10 IL11 IL13 IL19 IL1A IL1B IL2 IL2RB IL31RA IL4 IL6 IL6ST IL7 ILK IMPACT ING2 INS INSL3 INSL6 IRAK1 IRF7 IRS2 ISL1 ITCH ITGA5 ITGA6 ITGAV ITGB1 ITPKB ITSN1 IVNS1ABP JAK2 JAK3 JUN KANK2 KCNJ1 KDM1A KDM2B KDR KIF14 KIFAP3 KIT KITLG KLF4 KLHL20 KRAS KRIT1 KRT18 LAMP3 LAMTOR5 LEF1 LEP LGALS3 LGMN LHX3 LHX4 LIFR LIG4 LILRB1 LIMS2 LMNA LRP1 LRP6 LRPAP1 LRRK2 LTF LTK MAD2L1 MAEA MAEL MAGEA3 MALT1 MAP2K4 MAP2K5 MAP3K12 MAP4K4 MAPK7 MAPK8 MAPK8IP1 MCL1 MDK MDM2 MDM4 MECOM MECP2 MED1 MEF2C MEIS3 MERTK MET MGMT MICAL1 MIEN1 MIF MMP9 MNAT1 MNT MPO MPV17L MPZ MRE11 MRTFA MSH2 MSX1 MSX2 MT3 MTDH MTNR1B MTOR MUC1 MYC MYD88 MYDGF MYO18A MYOCD NAA15 NAA16 NAA35 NAA38 NACA NAIP NANOS3 NAT8 NCK1 NCKAP1L NDNF NDUFA13 NDUFS3 NEFL NES NEUROD1 NFE2L2 NFKB1 NFKBIA NGF NGFR NIBAN2 NKX2-5 NKX2-6 NKX3-2 NLE1 NLRC4 NME2 NME5 NME8 NOC2L NOD2 NOG NOL3 NONO NOS1 NOS3 NOTCH1 NOTCH2 NPAS2 NPC1 NPM1 NPY5R NR1H4 NR2E1 NR4A2 NR4A3 NRBP2 NRG1 NRP1 NTF3 NTF4 NTRK1 NTRK2 NTRK3 NTSR1 NUAK2 NUCLEOLIN NUP62 OGG1 OGT OPA1 OSR1 OXR1 PA2G4 PACRG PAFAH2 PAK2 PAK5 PALB2 PARK7 PARL PARP16 PAX2 PAX4 PAX7 PAX8 PCGF2 PCID2 PCP4 PDCD1 PDCD10 PDCD4 PDE3A PDGFRB PDK4 PDPK1 PDX1 PEA15 PELI3 PF4 PGAP2 PHB2 PHIP PIDD1 PIH1D1 PIK3CA PIK3CG PIK3R1 PIM1 PIM2 PIM3 PIN1 PINK1 PIP PKHD1 PLAC8 PLAUR PLCG2 PLK1 PLK2 PLK3 PM20D1 POR POU3F3 POU3F4 POU4F1 PPARA PPARD PPARGC1A PPIF PPP1R15A PPP5C PPT1 PRAME PRAMEF1 PRAMEF10 PRAMEF11 PRAMEF12 PRAMEF15 PRAMEF19 PRAMEF2 PRAMEF20 PRAMEF22 PRAMEF25 PRAMEF4 PRAMEF5 PRAMEF6 PRAMEF7 PRAMEF8 PRAMEF9 PRDX2 PRDX3 PRDX5 PRELID1 PRKAA1 PRKAA2 PRKCA PRKCD PRKCG PRKCH PRKCI PRKCQ PRKCZ PRKD1 PRKDC PRKN PRLR PRNP PROC PROK2 PROKR1 PROP1 PSAP PSEN1 PSEN2 PSMC1 PSMC5 PSMD10 PSME3 PSMG2 PTEN PTGFR PTH PTK2 PTK2B PTPN1 PTRH2 PTTG1IP PYCR1 RACK1 RAD18 RAF1 RAG1 RAMP2 RAPGEF3 RARA RARB RARG RASA1 RB1CC1 RBCK1 REL RELA RETREG1 RFFL RGN RHBDD1 RIPK1 RIPK2 RNF34 ROCK1 RORC RPS27A RPS3A RPS6 RPS6KA1 RPS6KA3 RPS6KB1 RRM2B RRN3 RXFP2 SCG2 SCRT2 SCX SDIM1 SELENOS SEMA4D SEMA5A SERPINB13 SERPINB2 SERPINB9 SERPINE1 SERPINF1 SET SETX SFN SFRP1 SFRP2 SGK1 SH3RF1 SHH SIAH2 SIN3A SIRT1 SIRT2 SIRT4 SIRT5 SIX1 SIX4 SLC25A4 SLC25A5 SLC35F6 SLC39A10 SLC40A1 SLC46A2 SLC9A1 SMAD3 SMAD4 SMAD6 SMO SNAI1 SNAI2 SNCA SNCB SOCS2 SOCS3 SOD1 SOD2 SON SORL1 SOX10 SOX11 SOX4 SOX8 SOX9 SPHK1 SPHK2 SPRY2 SQSTM1 SRC SRGAP2 SRSF6 ST6GAL1 STAMBP STAR STAT3 STAT5B STIL STK40 STRADB STXBP1 SUPV3L1 SYCP2 SYNGAP1 SYVN1 TAF9 TAF9B TAX1BP1 TBX1 TBX3 TCF7 TCF7L2 TEAD2 TEK TERT TEX11 TFAP2A TFAP2B TFAP2D TGFB3 TGFBR1 THBS1 THOC6 TIGAR TIMP1 TLE1 TMBIM1 TMBIM4 TMBIM6 TMEM109 TMEM161A TMEM259 TMF1 TNF TNFAIP3 TNFAIP8 TNFRSF10A TNFRSF10B TNFRSF10D TNFRSF18 TNFRSF6B TNFSF10 TNFSF14 TNFSF18 TNIP2 TOPORS TOX3 TP53 TP63 TP73 TPT1 TRADD TRAF2 TRAF6 TRAP1 TRIAP1 TRIM32 TSC22D3 TTPA TWIST1 TWIST2 TXN TXNDC12 TXNDC5 TYRO3 UBA52 UBB UBC UBE2B UBE2V2 UCN UCP2 UNC5B UNG URI1 USP47 VDAC2 VEGFA VEGFB VHL VIL1 VIP VNN1 VPS4B VSTM2L WFS1 WNK3 WNT1 WNT11 WNT16 WNT4 WNT5A WNT7A WNT9A WT1 XBP1 XIAP XRCC2 YAP1 YBX3 YWHAE YWHAZ ZC3H12A ZC3HC1 ZFAND6 ZFPM2 ZMYND11 ZNF16 ZNF268 ZNF304 ZNF385A ZNF830 ZPR1

Column: MOL2-14-2203-s011.xlsx-goterm_gene-Unnamed_2
Genes (241): ACAN ACHE ADA ADAM15 ADAM2 ADAM9 ADGRE1 ADGRG1 AJUBA AMBP AMIGO2 APP ASTL ASTN1 ATP1B1 ATP4B B4GALT1 BGLAP CADM4 CASK CCL4 CCN4 CCN5 CCN6 CCR1 CCR3 CD151 CD22 CD226 CD24 CD300A CD36 CD4 CD44 CD6 CD72 CD96 CD99 CDH1 CDH11 CDH12 CDH13 CDH16 CDH18 CDH19 CDH20 CDH26 CDH3 CDH4 CDH9 CDHR1 CDHR3 CDON CDSN CELSR2 CELSR3 CFDP1 CHL1 CIB1 CLCA2 CLDN10 CLSTN1 CNTN3 CNTN6 CNTNAP3B CNTNAP4 CNTNAP5 COL14A1 COL6A6 COL7A1 COL8A1 COMP CTNNB1 CTNND1 CTNND2 CXCL12 CXCR3 CYFIP2 DCHS1 DCHS2 DDR1 DGCR2 DSC1 DSCAM DSCAML1 DSG1 DSG2 DSG4 EDIL3 EFNB2 EFS EPHA2 ERBIN FARP2 FAT3 FBLIM1 FBLN7 FERMT1 FERMT3 FLRT1 FLRT2 FPR2 FREM1 FREM2 FREM3 GAS6 GP1BA GP9 HAPLN1 HAPLN2 HAPLN4 HAS1 HAS3 HES5 HMCN2 ICAM1 ICAM2 ICAM4 IGFALS IGSF9B IL32 ITGA11 ITGA3 ITGA4 ITGA6 ITGAE ITGAL ITGAV ITGB1 ITGB1BP1 ITGB2 ITGB3 ITGB5 ITGB6 ITGBL1 JAM3 JAML JCAD L1CAM LAMA4 LAMB1 LAMB2 LAMB4 LGALS3BP LGALS4 LOXL2 LPP LRFN3 LY9 MADCAM1 MAG MAGI1 MCAM MOG MPDZ MPZL3 MYBPC1 MYBPH NECTIN1 NEGR1 NEO1 NINJ2 NLGN2 NME2 NPNT NPTN NRCAM OLR1 OMG OPCML PARVB PARVG PCDH1 PCDH11X PCDH11Y PCDH7 PCDHA1 PCDHB1 PCDHB10 PCDHB11 PCDHB12 PCDHB13 PCDHB14 PCDHB15 PCDHB16 PCDHB2 PCDHB3 PCDHB4 PCDHB5 PCDHB6 PCDHB7 PCDHB8 PCDHB9 PGM5 PKN2 PKP1 PKP2 PKP3 PLXNC1 PODXL2 PRKD2 PSEN1 PTPRF PTPRK PTPRM PTPRU RADIL RET RIPOR2 RPSA RS1 S1PR1 SCARF1 SELPLG SIGLEC7 SLAMF1 SLURP1 SPACA4 SPAM1 SRC SRPX SSX2IP STAB1 STAB2 STYK1 SUSD5 SVEP1 SYMPK TENM2 TGFBI THBS1 THY1 TINAG TM9SF4 TNFAIP6 TNXB TPBG TTYH1 TYRO3 VCAM1 VMP1

Column: MOL2-14-2203-s011.xlsx-goterm_gene-Unnamed_3
Genes (80): ADAM9 ADGRG1 ARC ASTN1 BDKRB1 BLK CCDC88A CD151 CDC42BPA CDC42BPB CORO1A CORO1B CUL3 DCHS1 DEPDC1B DGKZ DOCK1 EFNA1 ELMO2 ENPEP EPHA2 EPHB3 FGR FMNL3 FOXE1 FRK FSCN1 FSCN2 FYN GAS6 GPC6 GRAP2 GRB2 HBEGF HOXA5 IL12B ITGAV ITGB1 ITGB1BP1 JAM3 L1CAM LCK LCP1 LIMD1 MYO18A NDEL1 NFATC2 NODAL PAFAH1B1 PAK2 PDPK1 PEAK1 PIK3C2G PLXNB1 PROP1 PSTPIP2 PTK6 PTPRF PTPRK S1PR1 SBK2 SDC1 SDC2 SHROOM2 SLA2 SNAI2 SRC STRIP2 STYK1 TGFB2 THBS1 TIAM1 TNFAIP1 TNK1 TNN TSPAN1 USP9Y VAV3 YES1 ZRANB1

Column: MOL2-14-2203-s011.xlsx-goterm_gene-Unnamed_4
Genes (461): ABCF1 ACKR1 ACKR2 ACOD1 ACVR1 ADAM8 ADGRE2 ADORA1 ADORA2A ADRA2A AFAP1L2 AGER AGTR2 AHCY AHSG AIF1 AIM2 AIMP1 AKT1 ALOX15 ALOX5 ANO6 ANXA1 AOAH AOC3 AOX1 APCS APOA2 APOC3 APOL2 APOL3 ASS1 ATRN AXL AZU1 B4GALT1 BCL6 BDKRB1 BDKRB2 BLNK BMP2 BMP6 BMPR1B C3 C3AR1 C4A C4B C4B_2 C5 C5AR1 C5AR2 CALCA CAMK1D CAMK4 CAMP CARD18 CASP4 CCL1 CCL11 CCL13 CCL14 CCL15 CCL16 CCL17 CCL18 CCL19 CCL2 CCL20 CCL21 CCL22 CCL23 CCL24 CCL25 CCL26 CCL3 CCL3L1 CCL3L3 CCL4 CCL4L2 CCL5 CCL7 CCL8 CCR1 CCR2 CCR3 CCR4 CCR5 CCR7 CCRL2 CD14 CD163 CD180 CD27 CD40 CD40LG CD5L CD6 CDO1 CEBPB CELA1 CHI3L1 CHIA CHST1 CHST2 CHST4 CHUK CIITA CLEC7A CNR2 CRH CRHBP CRP CSF1 CSF1R CTNNBIP1 CX3CL1 CXCL1 CXCL10 CXCL11 CXCL13 CXCL2 CXCL3 CXCL5 CXCL6 CXCL8 CXCL9 CXCR1 CXCR2 CXCR3 CXCR4 CXCR6 CYBA CYBB CYP26B1 CYP4F11 DAB2IP DEFB1 ECM1 EIF2AK1 ELANE ELF3 EPHX2 EPO F11R F12 F2 F2R F2RL1 F3 F8 FAS FCER1G FFAR2 FFAR3 FGA FN1 FOLR2 FOS FPR1 FPR2 FPR3 GAL GATA3 GBP5 GGT5 GJA1 GPER1 GPR32 GPR68 GSDMD H2BC1 HAVCR2 HCK HDAC4 HDAC5 HDAC9 HFE HIF1A HLA-DRB1 HLA-DRB3 HLA-DRB4 HLA-DRB5 HMGB1 HMGB2 HMOX1 HNRNPA0 HNRNPK HP HRH1 HRH4 HSPG2 HYAL1 HYAL3 ICAM1 IDO1 IFI16 IFNA2 IGFBP4 IKBKB IKBKG IL10 IL10RB IL13 IL15 IL17A IL17B IL17C IL17D IL17F IL17RE IL18 IL18RAP IL19 IL1A IL1B IL1RAP IL1RN IL20RB IL22 IL23A IL23R IL24 IL25 IL26 IL27 IL2RA IL31RA IL34 IL36A IL36B IL36G IL36R IL37 IL4R IL5 IL5RA IL6 IL6R IL9 INS IRAK2 IRGM ITCH ITGAL ITGB2 ITGB6 ITIH4 JAM3 KDM6B KIT KLKB1 KLRG1 KNG1 KRT16 LAT LBP LGALS9 LIAS LIPA LTA4H LTB4R LTB4R2 LTBR LXN LY75 LY86 LY96 LYN LYZ MAP2K3 MAPKAPK2 MBL2 MEFV MEP1B MGLL MIF MMP25 MRGPRX1 MS4A2 MYD88 MYLK3 NAIP NCR3 NDST1 NFAM1 NFATC3 NFATC4 NFE2L1 NFE2L2 NFKB1 NFKB2 NFKBID NFKBIZ NFRKB NFX1 NGFR NLRC4 NLRP1 NLRP10 NLRP2 NLRP3 NLRP4 NLRP6 NLRP9 NMI NOD1 NOTCH1 NOX1 NOX4 NPFF NR1H4 NRROS NTRK2 NUPR1 ODAM OGG1 OLR1 OPRM1 ORM1 ORM2 P2RX1 P2RX7 PARK7 PARP4 PF4 PF4V1 PIK3CD PIK3CG PLA2G2D PLA2G2E PLA2G4B PLA2G4C PLAA PLGRKT PLP1 PLSCR1 PNMA1 POLB PPBP PRCP PRDX5 PRKCQ PRKCZ PRKD1 PROK2 PSTPIP1 PTAFR PTGDR PTGES PTGS1 PTGS2 PTX3 PXK PYCARD PYDC1 PYDC2 RAC1 RARRES2 RASGRP1 RBPJ REG3A REG3G REL RELA RELB RELT RIPK2 RPS6KA4 RPS6KA5 RXRA S100A12 S100A8 S100A9 S1PR3 SAA1 SAA2 SAA4 SCG2 SCN9A SCUBE1 SDC1 SEH1L SELE SELP SEMA7A SERPINA1 SERPINA3 SERPINF2 SIGIRR SIGLEC1 SLC11A1 SLC7A2 SMAD1 SNAP23 SP100 SPHK1 SPP1 STAB1 STAT3 STAT5B SYK TAC1 TAC4 TACR1 TBK1 TBXA2R TFRC TGFB1 THBS1 THEMIS2 TICAM1 TICAM2 TIRAP TLR1 TLR10 TLR2 TLR3 TLR4 TLR5 TLR6 TLR7 TLR8 TLR9 TNF TNFAIP3 TNFAIP6 TNFRSF10A TNFRSF10B TNFRSF10C TNFRSF10D TNFRSF11A TNFRSF11B TNFRSF14 TNFRSF18 TNFRSF1A TNFRSF1B TNFRSF21 TNFRSF25 TNFRSF4 TNFRSF6B TNFRSF8 TNFRSF9 TNFSF4 TNIP1 TNIP2 TNIP3 TOLLIP TPST1 TRIL TSPAN2 TUSC2 UCN UGT1A1 UNC13D VCAM1 VNN1 XCL2 XCR1 ZAP70 ZC3H12A ZNF580

Column: MOL2-14-2203-s011.xlsx-goterm_gene-Unnamed_5
Genes (112): ADGRA3 ADGRE1 ADGRF1 ADGRF3 ADGRG1 ADGRG2 ADGRG6 ADGRG7 ADGRL2 ADGRV1 ADRB2 AGER AGT ASGR2 BAG1 BDKRB2 BRD8 BSG CALCRL CASP8 CBL CCR1 CD151 CD160 CD19 CD27 CD36 CD37 CD3D CD3E CD4 CD59 CD79A CD79B CD81 CELSR2 CELSR3 CLEC1A CRHR1 CSNK1A1 CXCR1 CXCR2 CXCR3 DOK1 EDN1 EDN2 ERBB2 F2 FADD FYN FZD3 FZD4 FZD5 FZD9 GEM GP1BA GPHA2 GPR157 HRAS IFITM1 IFNB1 IFNG IFNGR2 IGSF3 IGSF6 IL12B IL1R1 IL2RA IL7R INHA ITPKB JMJD6 KHDRBS1 KLRB1 KLRD1 LAG3 LEPR LILRA1 LILRB2 LILRB5 LINC02210-CRHR1 MAGI1 MAPK14 MIF MS4A2 MYD88 NFAM1 NPPB NPR1 OSTN P2RX7 PIP4K2B PRLR PTH2R PTPRC SCTR SIRPB1 TACSTD2 TDP2 TIRAP TNFRSF10A TNFRSF13B TNFRSF14 TNFRSF25 TNFSF10 TRPA1 TSPAN1 TSPAN19 TSPAN6 TSPAN7 UPK1B VIPR2

Column: MOL2-14-2203-s011.xlsx-goterm_gene-Unnamed_6
Genes (482): ABL1 ABRAXAS1 ACTL6A ACTR5 ACTR8 ALKBH1 ALKBH2 ALKBH3 ANKLE1 AP5S1 AP5Z1 APBB1 APEX1 APEX2 APLF APTX AQR ASCC1 ASCC2 ASCC3 ASF1A ASTE1 ATM ATP23 ATR ATRIP ATRX ATXN3 BABAM1 BABAM2 BACH1 BARD1 BAZ1B BCCIP BIVM-ERCC5 BLM BOD1L1 BRCA1 BRCA2 BRCC3 BRIP1 BTG2 CCNH CCNO CDC14B CDC45 CDC5L CDC7 CDCA5 CDK1 CDK2 CDK7 CDK9 CDKN2D CENPS CEP164 CETN2 CHAF1A CHAF1B CHD1L CHEK1 CHEK2 CHRNA4 CIB1 CINP CLSPN COPS2 COPS3 COPS4 COPS5 COPS6 COPS7A COPS7B COPS8 CRY2 CSNK1D CSNK1E CUL4A CUL4B DCLRE1A DCLRE1B DCLRE1C DDB1 DDB2 DDX1 DMAP1 DMC1 DNA2 DOT1L DTL DTX3L EEPD1 EID3 EME1 EME2 EMSY ENDOV EP300 EPC2 ERCC1 ERCC2 ERCC3 ERCC4 ERCC5 ERCC6 ERCC6L2 ERCC8 ESCO2 ETAA1 EXD2 EXO1 EXO5 EYA1 EYA2 EYA3 EYA4 FAAP100 FAAP20 FAAP24 FAN1 FANCA FANCB FANCC FANCD2 FANCE FANCF FANCG FANCI FANCL FANCM FBH1 FBXO6 FEN1 FOXM1 FTO FZR1 GADD45A GEN1 GGN GINS2 GINS4 GPS1 GTF2H1 GTF2H2 GTF2H2C GTF2H2C_2 GTF2H3 GTF2H4 GTF2H5 H2AC25 H2AX H3-4 H4C1 H4C11 H4C12 H4C13 H4C14 H4C15 H4C16 H4C2 H4C3 H4C4 H4C5 H4C6 H4C8 H4C9 HELQ HERC2 HINFP HLTF HMGA1 HMGA2 HMGB1 HMGB2 HMGN1 HSF1 HSPA1A HUS1 HUS1B HUWE1 IGHMBP2 INIP INO80 INO80B INO80C INO80D INO80E INTS3 ISG15 ISY1 JMY KASH5 KAT5 KDM2A KDM4D KIF22 KIN LIG1 LIG3 LIG4 MAD2L2 MARF1 MBD4 MC1R MCM8 MCM9 MCMDC2 MCRS1 MDC1 MEIOB MEN1 MGME1 MGMT MLH1 MLH3 MMS19 MMS22L MNAT1 MORF4L1 MORF4L2 MPG MRE11 MRNIP MSH2 MSH3 MSH4 MSH5 MSH6 MTA1 MTOR MUS81 MUTYH NABP1 NABP2 NBN NCOA6 NEIL1 NEIL2 NEIL3 NFRKB NHEJ1 NONO NPLOC4 NPM1 NSD2 NSMCE1 NSMCE2 NSMCE3 NSMCE4A NTHL1 NUDT1 OGG1 OTUB1 PAGR1 PALB2 PARP1 PARP2 PARP3 PARP4 PARP9 PARPBP PAXIP1 PAXX PCLAF PCNA PIAS4 PIF1 PMS1 PMS2 PNKP POLA1 POLB POLD1 POLD2 POLD3 POLD4 POLE POLE2 POLG POLG2 POLH POLI POLK POLL POLM POLN POLQ POLR2A POLR2B POLR2C POLR2D POLR2E POLR2F POLR2G POLR2H POLR2I POLR2J POLR2K POLR2L PPIE PPP5C PRIMPOL PRKDC PRMT6 PRPF19 PSMD14 PSME4 PTTG1 RAD1 RAD17 RAD18 RAD21 RAD21L1 RAD23A RAD23B RAD50 RAD51 RAD51AP1 RAD51B RAD51C RAD51D RAD52 RAD54B RAD54L RAD9A RAD9B RBBP8 RBM14 RBM17 RBX1 RCHY1 RDM1 REC8 RECQL RECQL4 RECQL5 REV1 REV3L RFC1 RFC2 RFC3 RFC4 RFC5 RFWD3 RHNO1 RIF1 RMI1 RMI2 RNASEH2A RNF111 RNF138 RNF168 RNF8 RPA1 RPA2 RPA3 RPA4 RPAIN RPS27A RPS27L RPS3 RRM2B RTEL1 RUVBL1 RUVBL2 SETD2 SETMAR SETX SFPQ SFR1 SHPRH SIRT1 SIRT6 SLC30A9 SLF1 SLF2 SLX1A SLX1B SLX4 SMARCA5 SMARCAD1 SMARCB1 SMC1A SMC3 SMC5 SMC6 SMG1 SMUG1 SPATA22 SPIDR SPRTN SSRP1 STUB1 SUMO1 SUMO2 SUMO3 SUPT16H SWI5 SWSAP1 SYCP1 TAOK1 TAOK3 TCEA1 TDG TDP1 TDP2 TENT4A TEX12 TEX15 TFPT TICRR TNP1 TONSL TOP3A TOPBP1 TP53 TP53BP1 TP73 TREX1 TREX2 TRIM25 TRIM28 TRIP12 TRIP13 TRRAP TTC5 UBA52 UBA7 UBB UBC UBE2A UBE2B UBE2D3 UBE2F UBE2I UBE2L6 UBE2N UBE2NL UBE2T UBE2U UBE2V1 UBE2V2 UBE2W UBR5 UCHL5 UFD1 UHRF1 UIMC1 UNG UPF1 USP1 USP10 USP28 USP3 USP43 USP45 USP47 USP51 USP7 UVRAG UVSSA VCP WDR33 WDR48 WRN WRNIP1 XAB2 XPA XPC XRCC1 XRCC2 XRCC3 XRCC4 XRCC5 XRCC6 YY1 ZBTB1 ZBTB32 ZFYVE26 ZNF830 ZRANB3 ZSWIM7
